Gene lists read by software from the paper's tables and supplementary files (Rummagene). Names were converted to human gene symbols, whatever the organism studied; row order is not kept.

Genes (320): SSB RPSA YBX3 MRPS27 PTCD1 HADHB H4C1 GCN1 POLR2L WDR27 MRPS28 POLR2B TUBGCP5 NOB1 TOP2B TFRC EIF3E SCAMP2 NIPSNAP1 PRDX4 NUP160 DLAT CPS1 RPS19 SNRPA PABPC4 FHL2 RPL8 TUBA4A RACK1 EIF3I PURA HADHA PLP2 PRSS56 RPRD1A RPS15A RPLP1 NEDD1 MYOF SYNGR2 ACTB RPS15 RPL36 CDK1 HNRNPK RUVBL2 ILF2 DNAJA3 ACACA RPS23 POLR2A MRPS34 ZBTB2 RPL10 HNRNPUL1 PRICKLE3 TUFM EPS15 COPA EIF3B SUPT6H UPF1 DNAJA1 RPS3 EIF2B4 TRIP6 TCP11L1 RPL21 CALCOCO1 RPL11 PFKM FCSK DDX21 RPL24 RPS25 DIAPH1 AFG2B CCDC124 POLR2I RPS27 SNRPE RPL35A MYBBP1A VAMP8 RPS7 DIS3 PROM1 GAPDH RPL28 TUBA1B DBT BRIX1 POLR2H NPM1 RPL3 ANAPC1 RPS3A GRWD1 YTHDC2 NUDT21 TUBB6 CCDC91 PYCR1 TCP1 NR3C1 PURB POLR2E RPL6 EBNA1BP2 FBL DHX30 RPS13 ELP3 MRPS2 RPL38 NOP58 CCT3 RPS17 FBXW11 MKRN2 MZT2A TUBB4B RPL13 CCT6A BCKDHB RUVBL1 RPS24 VPS18 RSL1D1 TES SNRPD2 ZBTB33 RPL32 PFKP RPL22 RPS5 BAG2 DNAJC13 IGF2BP1 DAP3 EEF2 RPRD1B DYNC1LI1 RPL35 RPL15 TUBGCP6 RBM28 FBLL1 TUBGCP2 PC PRKDC TUBAL3 NOP2 ERCC2 RPS14 CHLSN CAVIN1 HNRNPR INTS11 RPL7 RPL18 TRIM25 RPS21 DLST WRNIP1 TRMT1L RPS2 HSP90AB1 SERPINH1 TUBA1C SERBP1 PPP6C RPL5 TRIML2 FLNA MZT2B RPS8 RPLP2 RPL13A NSUN2 TRAF2 RPS29 HNRNPU FASN RPL4 TUBB3 SCAMP1 RPL12 YBX1 RPL10A MRPL4 RPL14 MRI1 RPS28 SYNE2 CTNNB1 COPB1 TUBGCP3 RPS18 DDB1 TIMM13 RPL7A HNRNPA0 TSPYL2 RPL30 ZBED1 MYPN EPRS1 TXNIP TUBB4A RPS6 EIF3F DNAAF5 TUBB RAB7A RPS20 FRYL SERPINB1 FAM120A TRUB2 TUBG1 KRR1 TUBG2 M6PR ACTG1 TRIM28 TELO2 PSMC6 RPS4X NME7 RPL22L1 HNRNPL PTBP1 RPL37A FAU ATP5F1A SLC3A2 SCAMP3 TUBB8 EIF3A TRMT112 CAD TSR1 TTF2 RPL27A PA2G4 MZT1 LARP1 PSMC5 NIP7 CTPS1 MTHFD1 RPL23A MYO10 DHX9 RPS11 PHGDH CPSF6 RPL27 P4HA1 RPL34 MCM7 POLR2G POLD1 MTERF3 MRPS23 DLD PDCD11 RPS16 EIF3M RPAP2 TIMM8A SYPL1 IARS1 MOV10 RCN1 RPS9 NACA NFKB1 DNAJA2 MBNL1 HNRNPM NOP9 RO60 ATP5F1C POP1 EIF3L NUCLEOLIN NFKB2 ILF3 RPL29 ERAL1 POLR2K RPL23 SERPINB6 ELAVL1 RPL17 POLR2C RPL31 RPL9 SPTBN2 SRP14 NOP56 TUBGCP4 XIAP RPL36AL PYCR3 RPS12 CTNNA1 RPL18A PFKL DYNC1H1 ELP1 HSPB1 KRT18 LGALS3BP RPL19 SYNCRIP IGF2BP3
Column: mmc10.xlsx-Sheet1-Gene_names
Caption: as MZT1, MZT2, and actin, which were co-purified in previous γTuRC purifications (Figure S1C; **Data S1**)  Data S1. List of Total iBAQ Intensities for Proteins in Purified Human γTuRC as Identified by Mass Spectrometry, Related to Figure 1

Paper: PMC7280788
